Gene lists read by software from the paper's tables and supplementary files (Rummagene). Names were converted to human gene symbols, whatever the organism studied; row order is not kept.

Genes (9): MT-ND4, MT-ND6, MT-ND3, MT-ATP8, MT-ND4L, MT-ND2, MT-ND5, MT-ND1, MT-ATP6
Column: genes-14-01172.pdf-4-Gene

Paper: PMC10298747
